Paper: PMC5753408
Gene lists read by software from the paper's tables and supplementary files (Rummagene). Names were converted to human gene symbols, whatever the organism studied; row order is not kept.

Column: v1.xml-Table_2-Closest_gene
Genes (17): SORL1, EPHA1, ZCWPW1, CR1, CLU, PTK2B, ABCA7, CD2AP, CELF1, NME8, PICALM, MS4A6A, MEF2C, INPP5D, FERMT2, BIN1, CASS4
